Source: Rummagene, which extracts columns of genes from supplementary tables. Genes are given as human symbols even where the study used another organism, and not in the table's order.

Genes (9): PRKAB1, CDKN1A, DDB2, GAPDH, RRM2B, PCNA, HGF, GADD45A, FAS
Column: NIHMS812658-supplement-4.xlsx-Genomic_qPCR_primers-Unnamed_0
Caption: were performed using the Amaxa Nucleofector NHDF kit. SiRNA and ASO sequences provided in **Supplementary Table 3**

Paper: PMC5083181
